Paper: PMC8824774
Gene lists read by software from the paper's tables and supplementary files (Rummagene). Names were converted to human gene symbols, whatever the organism studied; row order is not kept.

Column: Table_4.xlsx-Table_S4-Unnamed_6
Caption: first base (start) of the “seed region” of the miRNA in column D of **Table S4**  Click here for additional data file
Genes (1653): ID2, GARNL3, ZMYND11, ATP6V0B, PA2G4, CISD3, DEPDC5, CAMK2G, CNGB1, STIL, SCMH1, KAT7, RERE, NR2C2, INPP4A, EN2, ELL, FBP1, TSEN54, PTPN9, CFAP45, FICD, CRABP2, FABP7, SPOPL, BPNT1, MRPL44, NUDT16, PPP3R1, DYNC1I2, GPD2, EEPD1, MORN1, DNAJC13, SRPK2, MAD2L1, STK24, LIN54, CACNB2, EPB41, THOC2, AAR2, DCP1A, TOB1, MYO18B, MAD2L2, YY1, KIF21B, DEDD2, KCTD3, PROP1, MPDZ, PRMT7, RPL18A, SH3KBP1, CSTF1, DGKI, TAF7, CROCC, TOX4, TARDBP, TSPO, NMT1, SIDT1, CCDC88C, BBS5, CTSL, SNF8, WDR45B, KCMF1, CCDC39, AIPL1, PRPS2, ANAPC10, TAF8, CD320, LGMN, DENR, SVIL, DMAC2, NWD2, ANKRD17, CABIN1, NT5C3B, SLC17A9, TRIM37, CPLX1, RALGPS2, SLC17A6, YOD1, TMPRSS6, DECR1, KIF19, ANK2, BAZ1B, PTAR1, GFM2, NDUFA9, GAK, EIF2AK3, ZC4H2, SMIM14, SYT16, AUH, NDUFB10, MAP1B, OGDHL, FBXO32, PIGG, NF2, WTIP, DYSF, UPRT, ATPAF2, ATXN3, POLR3B, ISL1, TMEM185A, SLC38A12, CIAO3, DNM2, ARHGAP9, NR5A2, CADPS2, TMCO1, MPP7, RSKR, AASDHPPT, CHTF8, SPAG9, MRPL43, COQ6, PDCD5, MICU3, RPIA, ATE1, PTDSS1, ATP4B, PRPF6, CHMP7, SBDS, TRAPPC6B, TNPO1, DPYD, ME1, METTL3, MCM9, PAK3, RASSF1, UXT, RBMS1, KEAP1, GNAQ, TRMT10C, TVP23B, EIF3J, RGP1, IMPACT, PRKAB2, MAN1B1, NSF, ITPA, FDPS, AFTPH, PRIM1, RNF19B, TBCK, PPM1E, RIOK2, RASGRF1, GABPA, EMC4, GTF3C5, ESYT3, MEIS2, RASL12, PDP1, PSAP, DYM, UFM1, SLC39A7, RAPH1, POLR3H, ADSS2, CS, VCL, MFGE8, TMEM63C, CDC123, ACP6, NFYC, MRPL4, SHPRH, AKAP17A, MAP3K13, ILKAP, ANKEF1, SNRPD1, KCTD10, UBN1, KAT2B, SLC4A3, PPOX, RABL6, RPS20, TMEM33, MARK4, MRPS14, XYLT2, SEC63, FBXL20, CDK5RAP3, PRKAG2, PALD1, EEF2K, EPB41L2, GOLGA2, ZNF474, SEC24C, STARD10, WAPL, ORC5, SLC38A9, TSPAN3, CFAP263, TIMM17B, PPFIA1, ADO, FAT4, PES1, ARPC5, SCAI, USP14, CIMAP1A, DDX25, ATP5MF, UGDH, FAF2, NAXD, PRKACB, CSRNP3, UPF1, INTS3, RPS6KA2, DCTD, FOXRED1, CEP120, PPIL4, DUSP14, C16orf89, AEBP2, ADGRL4, TJP2, MAP2K4, EIF1AD, RAD54L2, TRPM7, USH2A, KCNH4, HINT3, NUP54, NUDCD3, ARHGEF26, TCEA1, CHAT, LIG3, FARP1, MAST4, UCKL1, ARIH1, RAB8B, USP24, POLD1, TTLL8, CC2D1A, PLP1, WNT5B, SVOPL, PARVA, COPB1, SARM1, WRAP73, PCMTD1, SART3, VPS50, LTAP1, CCDC74B, RSU1, AMT, SLC35A4, CHN1, FIS1, CCDC134, MORN3, NFRKB, RAB1A, AK7, ELP2, CNOT8, WBP2, PDE4C, KIN, TCF7L2, CFAP300, TMEM184B, PLK4, DYRK2, HPDL, AKR1B1, AP2M1, CNEP1R1, RAB2B, BICDL1, RNPC3, ZNF608, CLPB, CBY1, ARID4B, AFG2A, RAB27A, MRPL2, COQ8A, MCM3AP, FOXL1, ULK2, GIT2, EXT2, COPG1, XPO7, PACS1, DSTYK, DR1, CIT, DYRK4, SEC23A, ACLY, EFR3A, SH3GLB1, PUS10, ACBD3, CCNY, HSPA4L, NARS1, JUNB, ADAM10, ASCC3, HMGCL, TPPP, TRIP11, TRIM56, ACVR1, DDX54, GAS2L1, COPE, CDK7, RGS3, LARP6, SLC35A2, FAHD1, VAMP1, SLC12A9, SFRP2, ATG4C, LIAS, CTSA, UBE2K, CDC27, UTP20, CHKA, TMEM41B, PAX6, CAMTA2, ATP8A1, FLCN, BACH1, NOP56, BLTP1, KIAA0930, ARF6, NTN1, RHOA, WWP1, UBE3A, COG3, MGAT2, LENG1, FLAD1, MRPL46, SGSM2, SNAI3, FKBP8, ENAH, ABT1, WASF1, ATP6V0C, CSNK2A2, PDE1C, TACC1, YIPF1, ZMYM3, NDUFA8, TESK2, EVI5L, PLRG1, ABCG4, P4HA2, NPR2, MPHOSPH10, FBF1, ACVR1C, EARS2, ITPK1, PRKG1, GRK6, VPS52, RRAGD, AP1M1, NKX2-1, SF3B4, PAX3, TIMM44, FES, RFC2, AGAP3, COG2, SGF29, PCMT1, ATP11B, LCMT1, DDX56, HNRNPA2B1, BBS1, RNF146, ANKLE2, ARL6, GATC, VWA3A, ZNF362, NECAP1, STXBP5, CPSF3, PAXBP1, RNASEH2C, DLC1, KCNA2, PDE7A, CHD1L, BCAS2, LSM1, MTCH2, BAG6, ATP9A, PIGN, TCHP, GPR155, CTBP1, SLC7A4, ARHGEF3, BBS2, ZFYVE1, METTL25B, TLK2, SLC39A9, HNRNPH1, ELAC2, UBE2N, SLC2A5, CUL5, MRPS10, UBTD2, HTRA2, C2orf69, DUSP6, MTTP, ARFGEF1, GSS, AKT3, METAP1, PFDN5, SPATA18, FOXF1, AVL9, TSNAXIP1, PLAA, SSH3, FBXO40, KCTD20, MITD1, MFSD1, YBX2, POLR1H, VTI1A, APC2, POR, MAP2K7, DNAJB5, CDK6, UNC45A, ATP10B, GALNT13, HEMK2, MCM7, DDI2, UNK, MXD1, DESI2, CDKL1, TBC1D19, SOX6, EDEM1, JMJD6, DGKQ, GET3, FMNL2, SLC8B1, CBLB, NAF1, SLC25A25, CUTA, PPM1K, GSK3B, FBXW7, RRM1, TXN, SLC44A5, SPA17, KLF1, RAB5IF, WNT4, TBC1D23, GPT2, IRX6, RGS20, MGAT5, PRKAA1, TENT5A, FGFRL1, WRAP53, ZYG11B, SLC16A7, CDC7, LYRM9, PGD, LEO1, NCKIPSD, CNP, ESS2, HINFP, CFAP77, EFCAB7, NUFIP1, SELENOS, CLINT1, TCF7L1, RECQL5, ARNT, RNF11, ARPC2, ANKRD42, DAB2IP, PAN3, THOP1, LPIN3, GTF2B, VDR, NOP2, PDCL3, GCLC, PARP1, KLHL18, NBAS, WDR81, NDUFS3, ELP1, CCHCR1, CCDC170, SMG5, MFN2, RAB11FIP3, EFHB, VPS35, PTPRR, TNRC18, AHI1, NPC2, KCND3, FEZF2, STX5, TAOK1, HACL2, GPR107, ITPKA, NAMPT, NOC3L, RPL11, MTFMT, WDR48, STIM2, TRAPPC13, TMEM231, FNDC3A, TLCD2, DCAF1, PSTK, GMCL1, TENT2, UNC5C, SLC6A3, MCAT, CLEC16A, CMPK1, RANBP1, SH3GL1, RSBN1, CTR9, EIF4A2, CDIP1, PLS3, DNLZ, PPP1R37, ADSL, FDX2, SLC39A13, PREP, VPS41, KIAA0232, COX17, NOVA1, EXOSC4, ONECUT2, HMCES, SMO, GSTZ1, SLC25A3, PPIL6, SLC25A22, SIRPB1, LETMD1, ALDH5A1, DNAI3, BUD23, LDHB, SENP7, STK38, CTSB, SCGN, KLC4, TRAM1, PLEKHA5, CBS, KDSR, ALG2, ANKRD13D, ZC3H6, AMBRA1, PLEKHG5, UBA2, SRSF2, UTP18, COQ4, ZNF207, UPP1, ATP5F1C, UGGT1, LIN37, SEC61A1, KYAT3, WDR7, DGCR8, EEFSEC, UTP3, RPL23, DERA, HASPIN, COQ9, RAB18, FUNDC2, NCK2, PHB2, SEC11A, PLEKHH2, GLIS1, EEF1B2, SPNS3, CHAF1B, SPPL2A, BARHL1, COPS6, ZDHHC8, DAGLA, FBXO38, HAT1, PRKD1, HSDL2, BTAF1, RIOK1, IFRD1, NTHL1, CCDC149, ZDHHC4, TTC4, FAM135B, SLC35F6, WDR90, ATP5F1D, NUP93, BRAF, BEST3, SET, FOXN2, TM9SF3, BTBD7, ACADVL, WDR24, ELAVL4, SLC9B2, CASD1, ANKRD28, ARIH2, PRIM2, TOP3A, FAM78A, ROCK2, USP2, PSMD9, FAM76B, CHMP3, RPS6KB2, DNAH7, CCDC13, TEKT3, NGLY1, PLEKHB2, PRODH, DNAJC17, ADIPOR2, EGR1, FZD5, CA2, SLC37A1, PLCB4, SLC22A8, GOSR1, TPH1, CRAMP1, VPS25, YWHAE, PPP1CB, DNAAF5, ERP44, BOLL, SGSM3, PI15, HIPK1, MMAA, EMSY, MCTP2, UNC50, QKI, RASSF8, FAM13A, RTP4, CHFR, SLC5A3, RMND5A, KIF5A, ATP2B1, MTIF2, NUCLEOLIN, ARID2, TCF4, SH2B2, COX11, VPS28, DNAJC11, CNOT10, CDT1, MRPL19, ERCC2, LSM6, TTLL2, ARFGAP1, FGFR1OP2, TMEM50A, MOCS3, PIBF1, JKAMP, NHERF1, MOB1B, PCBP3, CFAP20, SLC25A12, IST1, SLC33A1, KCNK9, PYGB, PUDP, COPS5, FIBP, ABCC4, ENKD1, SMC4, KATNAL2, NAV3, USP42, ASH1L, PCLO, KCNK18, IFT46, AP1G1, REEP2, RANBP10, RAPGEF1, WDR26, SLC47A2, NF1, TBC1D9, CTDSPL2, PPM1G, DHDDS, CRHR2, SPR, TTBK2, PHF14, TUBA1A, SUCLG2, RPF2, DHPS, NOSTRIN, DNAJC12, CCND3, CHID1, TUFM, DYNLT1, JUP, MTMR4, UBE2J2, SMC2, NFX1, MAP2K1, PKHD1L1, PNO1, IQANK1, RPS24, USP8, OSBPL1A, KIT, YJU2B, EPB41L4B, BTK, PPP2R2B, EIF2B5, PI4KA, NLK, STAG2, LHFPL6, CCDC169, TBC1D10B, MAP3K4, ENKUR, CLP1, PEPD, BPHL, LIMD2, INPP5F, NAA50, NEDD4, SCAP, EXTL3, NDUFS2, ZBTB41, HOOK3, WDR4, PRKAR2B, ENPP6, GRINA, GBA2, CEP83, SAAL1, ERGIC2, TSFM, VPS16, MRPL18, IFT122, UBE2E3, MTX3, RLIM, VPS26B, ATP6V1A, ZNF462, QRICH2, SLC25A1, TGFB1I1, TRPM2, EDRF1, YKT6, VWA5A, NMUR1, MALSU1, NFYB, RAD17, NEK4, KIF5B, TM9SF4, PCDH9, RARS1, NUDCD1, EMX2, ZFYVE9, OS9, RPLP0, ANO7, B4GALT7, CAND1, RBM22, F12, MAP3K7, FIGNL1, MGAT1, OGT, CARS1, UBE2J1, SSR4, VAMP8, INSR, PDIA3, SNRK, SALL1, DTNA, FLI1, SLC49A3, MTSS1, FERRY3, INPP5E, PPP2CB, IFT25, DRC5, PTF1A, SPECC1, MVP, PPM1B, AK5, INTS14, PDCD2, KMT2E, HCN3, CHL1, LIMS2, INPP5A, RNF20, SCAMP2, ETFB, ARHGAP39, CEP131, RMC1, TBPL1, TMEM115, PIGW, SFT2D2, TADA3, BAG4, RMI1, PPTC7, ERI1, RBM17, PGRMC2, NUP205, CORO1C, SH3BP1, HEXB, PPEF1, RBM47, L3MBTL3, AGBL5, CIBAR1, STOX1, NDUFA12, TMEM164, PRELID3B, STK17B, NTMT1, WSB2, PLSCR3, POLQ, PDXK, CREB3L2, UBE4B, PDHX, ZDHHC7, PORCN, UNC79, NUBP1, PCYT2, EVL, ARMC8, RAB14, GRK3, DNAJC28, DTWD2, MRPL10, DAZAP1, ABCB7, NUP50, STRN, DNAI4, OAT, KCNAB2, CFAP61, MAPK14, ADK, MUSK, GPSM2, ANO8, REV3L, TAF5, TTLL6, LCA5, DNAAF11, ORC1, MADD, SLC25A37, CRBN, UBE2H, PISD, PBX1, PDLIM7, KIF11, POLDIP2, NKX3-2, UGP2, GYS2, CEP72, IAH1, HVCN1, OR1L8, MRPS11, NUP88, KRI1, UBE2C, WARS2, FOXO3, MORC2, SLC35C1, STK11, CLIP1, LARP1B, USP15, GSTP1, WDFY2, GTF2F2, CDHR3, SLC33A2, NRDC, RCC1L, LMLN, GLS, CALU, ALG14, TTLL11, DDHD1, MDH1B, PIGS, FRRS1, FBXL16, HDHD5, DCTN1, ZNF622, SEC24B, USP16, NUDT9, TMX3, GK, ANK1, MELTF, KIF4A, DNAJC9, CFAP91, PPP1R14B, TNNI1, PLPP6, PIF1, DGCR6, ETFA, CCP110, DNAJC27, CNOT4, GLRA3, OVOL1, MFSD6, CDK9, EXOC1, MIEF1, DCTN4, ARFRP1, PALS1, FDXR, MRPL49, TMEM62, TTLL1, MROH1, SEC62, DUSP16, FNTB, ABCD4, SPRTN, MEAF6, AMMECR1L, NDOR1, WDR70, WDR37, HSPH1, PI4K2B, CTNS, SNAPC3, RFK, ARHGAP40, SYNGR1, GUCY2D, RUSF1, DLX1, P2RX1, ARHGAP29, PKN2, TUBE1, ULK3, HSCB, ATP6V1E1, MLXIPL, ACTR6, TMEM39A, XPR1, TBL1XR1, TPP2, CTNNA1, LMBRD2, TEX2, GCK, RPL22, FHIP1A, QDPR, MELK, SPRING1, UBE3B, BET1L, CIMAP2, TIMELESS, IDI1, FBXO47, STXBP1, TTI1, TM9SF2, XPA, ADAMTS14, SNRNP70, CYFIP1, UBR7, ACTB, ALK, DPP3, SSR3, MRTFA, ROR1, MTA1, XPO1, SNX2, ALG3, NOP58, COG4, ACADL, GPHN, AQP3, NIPBL, ACP2, POLH, CUL3, ACSS3, ECSIT, ATP6V1H, PCDHAC2, GINS4, COPB2, DISP1, TUBD1, UBL7, CNOT1, ABCA3, ATP6V1G3, TRMT61A, TRAPPC9, ABL1, RBM26, FOXK2, UBA1, PPIH, TOPORS, IARS2, LBR, GNB4, HMGCS1, CERK, SLC2A8, NAA25, DDX55, FARS2, GATA3, CRELD2, KMT5B, IGDCC3, STX18, EIF4G2, POLE4, ABHD8, TAF11, SERPINE2, TOM1L2, UBASH3B, TXLNB, SOCS7, DNAAF3, CLK2, DHX35, SRRT, RASL10B, MTMR6, IMPA2, MAP3K11, SH2D4A, HSPD1, PPP6R2, SLC30A1, SLC30A6, TBX2, SUZ12, PDE8B, PIK3C3, RAB4A, RSL1D1, OFD1, SLC52A3, KCNH7, FANCI, CAMKMT, PIK3R3, HID1, EHBP1L1, EXOC3, VTA1, CNOT2, EDEM2, UNC13C, GTPBP4, OGG1, MAT1A, TEAD4, ALDH4A1, AQP1, USP20, HECA, GSKIP, EML1, MOGS, LRRC1, MOB4, RBSN, GAA, RCL1, JADE2, CCZ1, BOLA3, DNAJC1, CFAP90, PARG, CLSPN, FLVCR2, HSPG2, GBF1, RPL28, LAPTM4A, ELMOD1, ARHGAP21, TMEM184C, TUT4, DYRK1A, IFT172, MRPL24, DUS3L, PHF12, ARRB1, UBE2S, DNAJB13, DPF2, SRGAP3, STX16, HIBCH, SLC35F1, EPN2, IDH3B, DOT1L, TBCA, C19orf47, SLC25A15, XPNPEP3, SYT2, ARFIP1, RSPH9, PHGDH, PDE12, GNPNAT1, SLC35A3, LDB2, DPP10, WDR27, SLC25A47, ARHGAP24, OSBPL9, CD63, ATG3, RELCH, KIFBP, PPP2R5B, HDAC8, HYDIN, TNS3, YPEL2, TRAPPC3, GABPB1, ATRX, TMEM67, RXRA, PLEKHA8, OSBP, CERS1, VPS18, MRPL12, SHOC2, ACAP2, TRDMT1, HACD3, XPO4, ERICH6, SULT1A1, TRIP4, SMAP1, BCHE, KLHL24, LSM3, UBR3, EHD4, ACADSB, TTC27, DNAJC5, SLIT2, TMF1, TSLIG1, ATP6V1G1, EIF4H, DOK3, MBTPS1, HSF1, ENSA, CCDC102A, HORMAD1, FURIN, AP1S2, IPO7, MARK1, HNF4A, PUM2, CEPT1, WASL, ILRUN, CFAP70, TXNDC15, VPS54, IFT140, CDC5L, CUL1, MAP2K3, FOXJ2, DOCK9, SESN1, RABEP1, KLHL20, MARK2, FRA10AC1, CUX2, SERINC3, PTDSS2, GDPD1, GMPS, FAM8A1, PIH1D1, ATP6V1B2, TAF2, INTS2, VAC14, DTHD1, EXOSC7, PSMD3, RAD9B, CAMK1, NT5C2, VPS13B, SMU1, PRKCA, PHTF1, TNKS2, MYLIP, SDK2, DDX41, GID8, ANOS1, ZFAND6, NIT2, GPATCH3, AGA, DDX3X, SPHK1, PKM, NNT, ASAP1, PPP4R2, TMTC3, CNGA2, CXXC1, PARD6B, AP3S1, CEP290, UBLCP1, BARD1, ACACB, FNBP1, CAB39L, PPWD1, YDJC, TBL3, RP2, KSR1, PITPNM2, ATP6V1F, SLC20A2, PTPN2, FHL2, DUS1L, LIG1, COQ10A, ZNF704, CD9, SIM1, CASZ1, RSPH1, USP48, RAB11B, IPMK, TBC1D20, GIPC3, TARS1, MAN1A2, TGIF2, SH3BP5L, PAK5, VIRMA, ACTL6A, MAPDA, CPNE9, GPI, RBFOX2, TIMCC, PPP1R16B, FECH, ERMARD, NFS1, SPDEF, CEP350, A2ML1, SCOC, UBA6, SLC1A2, TRAIP, RFC4, GFM1, CCDC141, TPRG1L, B4GALT3, CRACR2A, WDR83, TLN1, PLOD1, CASK, DMXL1, RPA2, TIAL1, KAT5, TPST2, COG5, FANK1, CFAP206, EFCAB5, SMARCA5, DHX33, STOML2, SLC30A9, SLC39A8, MEGF6, ZDHHC6, LYPLA1, NEBL, STRIP2, FBXO24, ENTPD5, ERCC4, HECTD1, PICALM, TCTN1, UNC80, DBR1, LRFN5, FRMD5, SIRT4, FEZ2, DNAJB9, SYK, POLE, EMC2, BAK1, LRRC18, GRIP1, C1QL4, CDC6, EMC10, NVL, CSNK2B, MARS2, CD36, FLNB, SHC3, TTC13, RPS25, MNAT1, HMGB1, C1D, TTC39B, HMBS, TTPAL, UBXN6, TMEM222, ADCY9, AMPD3, NCOA5, DNALI1, GALNT2, SH3BGR, CNTRL, SBF1, RILPL1, PTBP2, UBAC2, PPP1R3B, LCAT, NACA, CTDSPL, DDR2, SUPT5H, OTP, ELOVL7, SLX1A, PPP2R3A, IQSEC1, CBR3, FHOD1, MSI1, NDUFS1, SMN1, ATP6V1D, BAX, FERMT2, DDX18, PPP4R3B, SERINC5, HARS1, TGFBRAP1, USO1, MRE11, PAPOLG, SLC8A3, PARPBP, PICK1, RPL19, RNASEK, VPS36, GOT2, NKIRAS1, QTRT1, YJU2, NSFL1C, PDZRN4, SDCBP, CEP20, OGFOD2, SMPDL3B, MSX2, MAPK15, HOXA5, PUF60, LIN9, PDCD6, AXIN1, MEF2C, HBS1L, RBX1, ABHD16A, INO80C, STRADB, APEX1, SIK3, FAM114A1, HADHB, SCYL1, HSPA8, PTS, PELO, SLC27A4, MLLT6, IPPK, ORC4, FAM81A, RNF150, CEP295, TSLIG3A, ATP1B1, GTF2H2, ACSS2, TBCEL, RGS7, TBC1D22B, NFIL3, TRAPPC2, SLC38A10, NADSYN1, CDK3, SLC25A42, ERBB2, ANKRD12, RPRD1A, KAZN, USF1, ULK4, C22orf23, MTERF3, KPNA4, CCAR1, PTK2, TMEM132A

Column: Table_7.xlsx-Table_S7-Table_S7_Immune_related_genes_targeted_by_F_hepatica_s_miRNAs_in_at_least_2_different_positions
Caption: may be under a more rigorous regulation by the miRNAs of F. hepatica ( **Table S7**)  Click here for additional data file
Genes (77): PML, PIK3C3, CLTC, SMAD4, DDX3X, MAP3K1, CXCL12, EDN1, GATA6, ELAVL1, PURA, PDE12, HSPA14, CNOT4, MAPK14, IL6ST, BCL11B, MAPK8, IRAK3, OTUB1, SNAP23, RICTOR, UBE2N, ING4, CTNNB1, NFAT5, RPS6KA5, NFATC2, HIF1A, MAP3K7, ACHE, TNFRSF1B, SF3A1, VEGFA, NLRC5, IGF1, NR3C1, G3BP1, TP53, WNT2B, CBL, THRB, HIF1AN, TET2, RORA, REST, TREM1, PTEN, MASP1, NFIA, ZBTB16, PTAFR, DICER1, CDK6, LGALS9, TNFRSF12A, HMGB1, WNT9B, PMAIP1, GJA1, STAT3, SCARB1, SMARCE1, ETS1, TRIM71, FXR1, CD200R1, SARM1, NFATC3, CAPRIN1, CEBPA, MAPK1, SOCS2, PPARGC1A, HOXA9, TCF4, ATF2
